Gene lists read by software from the paper's tables and supplementary files (Rummagene). Names were converted to human gene symbols, whatever the organism studied; row order is not kept.

Genes (36): KLRD1, SETBP1, CCL3L3, PLEK, CDHR1, KLRC1, CHRNA6, PRF1, NKG7, CYP4F22, GPR55, CRIM1, EIF3C, PPP2R2B, ZEB2, CD8A, MSC, ZNF683, GZMH, GZMB, S1PR5, MVB12B, NCAM1, IKZF2, EGFR, ITM2C, KLRK1, EOMES, SELENBP1, CCR5, MS4A1, CD248, CLEC17A, CD244, LILRB1, CCL5
Column: 12967_2025_6899_MOESM3_ESM.pdf-0-gene_id

Genes (36): PPP2R2B, CHRNA6, GZMB, MS4A1, ITM2C, CCL3L1, KLRD1, ZNF683, CCL5, SETBP1, PLEK, GPR55, CLEC17A, ZEB2, KLRC1, CRIM1, CCR5, KLRK1, GZMH, CD8A, NCAM1, EOMES, S1PR5, EGFR, MSC, CD244, EIF3C, IKZF2, CD248, LILRB1, PRF1, SELENBP1, NKG7, MVB12B, CDHR1, CYP4F22
Column: 12967_2025_6899_MOESM3_ESM.pdf-0-gene_name

Genes (31): LHFPL6, CCL4, FBLN2, SYNDIG1L, NCKAP1, HOXC4, KLRC4, TOGARAM2, CCL4L2, SMIM11, PRSS23, FLT3, KCNQ3, ZIC2, TIGIT, DAO, KLHL33, MUC17, CGNL1, A4GALT, MEDAG, XCL2, KLF17, AP3B2, FCGR3A, PTGDR, FGFBP2, IRAK3, SHISAL1, MYRFL, MYH6
Column: 12967_2025_6899_MOESM3_ESM.pdf-1-ENSG00000197943

Genes (30): PTGDR, CCL4L2, CGNL1, PRSS23, KLRC4, A4GALT, SMIM11, AP3B2, IRAK3, TIGIT, LHFPL6, KLF17, XCL2, FGFBP2, FLT3, SYNDIG1L, NCKAP1, MUC17, MEDAG, DAO, CCL4, MYH6, TOGARAM2, ZIC2, MYRFL, SHISAL1, KLHL33, HOXC4, FCGR3A, FBLN2
Column: 12967_2025_6899_MOESM3_ESM.pdf-1-PLCG2

Genes (26): HHIPL2, FCRLB, ABCF2-H2BK1, SOFU1, PAX5, CSMD2, FAM156B, TEX11, CERCAM, FRMPD3, LGR6, PAPPA2, RAB13, STARD8, FAM131B, NID1, FGR, CELA3A, DRAXIN, KANK4, GLDC, MAMDC2, ATP1A2, TNFRSF9, ALK, EFCAB10
Column: 12967_2025_6899_MOESM3_ESM.pdf-5-ENSG00000178084

Genes (25): STARD8, PAX5, ALK, LGR6, RAB13, TEX11, HHIPL2, FCRLB, FAM156B, GLDC, ATP1A2, FAM131B, NID1, TNFRSF9, PAPPA2, CERCAM, FRMPD3, DRAXIN, KANK4, MAMDC2, EFCAB10, SOFU1, FGR, CELA3A, CSMD2
Column: 12967_2025_6899_MOESM3_ESM.pdf-5-HTR3C

Paper: PMC12366063
